Gene lists read by software from the paper's tables and supplementary files (Rummagene). Names were converted to human gene symbols, whatever the organism studied; row order is not kept.

Genes (6): EGFR ERBB2 IGF1 IGF1R KDR VEGFA
Column: bjc201634a.nxml--Molecule
Caption: from the diagnosis of brain metastases in relation to the tested molecules displayed in **Table 1**  Median overall survival from brain metastasis diagnosis in relation to presence or absence of tested molecule in the brain lesionERPRHER2EGFRIGF1IGF1RTGFβP27kip1Cyclin D1VEGFAVEGFR2

Paper: PMC4984859
